Paper: PMC13778159
Source: Rummagene, which extracts columns of genes from supplementary tables. Genes are given as human symbols even where the study used another organism, and not in the table's order.

Column: Table1.docx-0-Gene
Genes (12): CNTN1, CTNNB1, EP300, ERBB2, FGF3, FGFR4, JAK2, KDR, POM121L12, RPTOR, TP53, ZMAT3
